Paper: PMC4133370
Gene lists read by software from the paper's tables and supplementary files (Rummagene). Names were converted to human gene symbols, whatever the organism studied; row order is not kept.

Column: pone.0105002.pdf-0-Gene_symbol
Genes (7): ACTB, B2M, COL1A1, GAPDH, HPRT1, TBP, TFRC

Column: pone.0105002.pdf-7-software
Genes (5): ACTB, B2M, GAPDH, TBP, TFRC
